Source: Rummagene, which extracts columns of genes from supplementary tables. Genes are given as human symbols even where the study used another organism, and not in the table's order.

Genes (5): CXCL1 CXCR2 ENPP3 MMP1 PPBP
Column: Table1.xlsx-Table_S2-Unnamed_8; Table1.xlsx-Table_S2-Unnamed_12; Table1.xlsx-Table_S2-Unnamed_13

Paper: PMC13795837
